Source: Rummagene, which extracts columns of genes from supplementary tables. Genes are given as human symbols even where the study used another organism, and not in the table's order.

Genes (137): SMAD7, ITGAV, RAC1, MMP7, ITGA8, LAMP3, ITGA10, TGFB1I1, CCN3, GRAP, APEX1, ITGA5, CCN2, SERPINE2, LGALS3BP, IGFBP3, DOK1, ARAF, SDC2, TPM4, TRIB1, VTN, CASP3, ITGB6, KLF5, CDC25B, ADAM9, TGM2, PLG, LUM, THBS1, PDGFRB, JUN, COL18A1, CD63, LAMA3, ACVRL1, PDIA3, ANGPTL4, ITGA2, PDGFC, SRC, PRKCA, GIPC1, MMP9, PPM1B, FLT4, LAMB1, ACO1, NRG2, ANGPTL3, PTK2, LRP2, TGFBR1, PTPN12, LTBP1, CCN1, PTPN1, CASD1, DAB2, RASA1, ITGA3, LTBP3, ITGB1, ARHGAP5, FGF2, PTPRF, JUNB, PTPRJ, CD151, ITGA9, SPARC, EPHA2, MMP14, HRG, TGFBR2, HGF, MMP2, DDX17, CD44, CLDN1, F2R, ENG, LRP1, PLPP3, ITGB5, TNS3, CTSL, TGFB2, TPM1, TSPAN4, MICAL1, TLN1, SDC3, TTF1, ITGA6, CD36, SHC1, ACTN4, FLOT2, ITGB7, FN1, ITGA7, PLAUR, PXN, LRP1B, ITGA2B, CD9, SERPINB2, ERBB2, SH3PXD2A, ACTR3, KDR, TGFBR3, CD82, FBLN2, TGFB1, NID1, ACTR2, CAV1, FABP3, MMP25, ITGB8, SDC1, HMGA1, FHL2, CSK, P2RY2, PAK2, PLAU, CALR, PLAT, SPP1, LAMA1, ADAM17, SPOCK1, EHBP1
Column: 13059_2017_1282_MOESM5_ESM.xlsx-List_core_genes-Ensembl_ID
Caption: Close examination revealed that some genes are highly ranked for many treatments. Additional file **5**  List of 137 genes that were among the top 500 Robust-ProGENI-identified genes for at least 40 (over a quarter of 139 studied) treatments in the GDSC dataset (sheet 1). Also includes pathway and Gene Ontology enrichment analysis results of this set (sheet 2). (XLSX 126 kb)

Genes (136): ITGA7, VTN, TSPAN4, TLN1, NID1, MMP25, ITGA10, ITGA8, PTK2, LGALS3BP, CD82, MMP14, ITGB7, FN1, LRP1, F2R, FBLN2, LAMB1, CSK, SDC3, SERPINB2, HMGA1, CCN2, PLAT, ANGPTL3, ADAM17, NRG2, TGFB2, LTBP1, PAK2, SPP1, KLF5, SPOCK1, MMP7, PTPN12, CD63, LAMA1, FABP3, JUNB, ERBB2, PPM1B, ITGB5, GIPC1, TGFBR1, TPM1, PXN, TNS3, RASA1, PLAUR, SH3PXD2A, CCN1, LTBP3, TPM4, PLPP3, CAV1, FHL2, ITGB1, CLDN1, PTPRF, SMAD7, HRG, ACTR3, KDR, ITGA5, MMP2, ITGA2B, EPHA2, ANGPTL4, DOK1, CDC25B, PRKCA, TGFB1I1, LRP1B, COL18A1, ARAF, IGFBP3, ADAM9, HGF, MMP9, EHBP1, ENG, CD44, TGFBR2, TGM2, P2RY2, SDC1, PLG, TTF1, JUN, LAMP3, PLAU, CD9, ACTN4, PTPN1, APEX1, ACO1, DDX17, SHC1, ITGAV, ITGB8, PDGFRB, ITGA3, GRAP, ACTR2, ITGA2, FLT4, TGFBR3, TGFB1, ARHGAP5, TRIB1, ITGA9, ACVRL1, CD36, SDC2, PDIA3, MICAL1, CTSL, CALR, THBS1, ITGB6, CASP3, LAMA3, SPARC, CASD1, SERPINE2, LUM, SRC, DAB2, CD151, PTPRJ, LRP2, FLOT2, ITGA6, PDGFC, FGF2, RAC1
Column: 13059_2017_1282_MOESM5_ESM.xlsx-List_core_genes-Gene_Symbol

Genes (15): AXL, CAVIN1, CTSB, DENND2B, PDGFC, ITGB5, CAV2, PLAU, YAP1, GNG12, FSTL1, MMP14, WWTR1, CAV1, CCN1
Column: 13059_2017_1282_MOESM4_ESM.xlsx-Docetaxel_GDSC-ENSEMBL_ID
Caption: direct evidence of the gene’s role in response to that drug. Out of the **4**  The literature evidence for the role of the top 15 genes identified for cisplatin, docetaxel, and doxorubicin in drug sensitivity. Also includes mRNA expression of the genes used in experimental validations, the IC50 values of each test, and the results of test of normality in two cell lines. (XLSX 52 kb)

Genes (14): MMP14, PDGFC, CCN1, AXL, CAV2, FSTL1, PLAU, CAVIN1, YAP1, CAV1, DENND2B, CTSB, GNG12, ITGB5
Column: 13059_2017_1282_MOESM4_ESM.xlsx-Docetaxel_GDSC-Gene_Symbol

Genes (15): PSIP1, CAMK2A, NOC3L, CSNK2A1, SPI1, CSNK2A2, OGA, IL27RA, GOSR1, CREB1, OSBPL2, MAPK8, ATF1, WAPL, MIS12
Column: 13059_2017_1282_MOESM4_ESM.xlsx-Doxorubicin_GDSC-ENSEMBL_ID

Genes (12): IL27RA, WAPL, GOSR1, ATF1, CSNK2A1, CREB1, OSBPL2, CSNK2A2, MIS12, NOC3L, CAMK2A, OGA
Column: 13059_2017_1282_MOESM4_ESM.xlsx-Doxorubicin_GDSC-Gene_Symbol

Genes (15): ENG, DYNC2H1, FHL3, MMP2, TUBB6, SPARC, FSCN1, ITGA5, ELK3, TIMP1, TPM2, MMP14, AXL, GJA1, CLDN3
Column: 13059_2017_1282_MOESM4_ESM.xlsx-Cisplatin_GDSC-ENSEMBL_ID

Genes (13): CLDN3, DYNC2H1, ELK3, TPM2, ITGA5, TUBB6, TIMP1, SPARC, MMP14, MMP2, FHL3, FSCN1, AXL
Column: 13059_2017_1282_MOESM4_ESM.xlsx-Cisplatin_GDSC-Gene_Symbol

Genes (21): IL27RA, FSCN1, NOC3L, FHL3, PLAU, OGA, FSTL1, GOSR1, ELK3, DENND2B, ITGB5, PDGFC, GNG12, CAVIN1, OSBPL2, WAPL, MMP14, TUBB6, DYNC2H1, MIS12, ATF1
Column: 13059_2017_1282_MOESM4_ESM.xlsx-Gene_count_RNAseq-Drug_Doxorubicin; 13059_2017_1282_MOESM4_ESM.xlsx-Gene_count_RNAseq-Unnamed_1

Genes (311): TAGLN2, GH1, SRC, HTRA1, DAB2, PTPN14, CTSG, CCN2, AHI1, CCNE2, TNFRSF11B, RASA1, TMED10, LRP1B, HABP2, SNU13, GDF3, GAS6, IGSF1, PLEK, ACVR1, PRG4, IGFBP3, FBLN1, LAMB3, NCAPD3, MMP16, CDCP1, INHBC, LAMC2, PCOLCE, BMP3, COL5A1, PRL, COL5A2, NID1, ACVRL1, ADAMTS5, CAVIN3, EPN3, MYL9, ITGB7, FST, LRP1, COL13A1, BMP6, ITGA10, ITGA2, LRP2, BMP1, RRM2, FABP3, SNAP29, ST14, VCAM1, LRP10, HGF, CCN3, TGFB2, NID2, CER1, SPP1, BMP2, MMP3, COL4A1, DDX17, HBEGF, TGFBR1, PRELP, KNG1, FGF2, TGFBI, CTSL, DCN, RHBDL1, COL5A3, TGFBR2, IGFBP5, COL4A5, LIMS1, DOK1, SPOCK1, LGALS3BP, FBLN2, ANXA1, MMP15, ARHGAP5, ADAM12, EHBP1, TF, FGB, EPHB2, LTBP3, KLK6, TGOLN2, TWSG1, OSMR, MYC, CEP43, FLOT2, ITGAV, INHBE, KISS1, DHFR, DYSF, HPX, NUCLEOLIN, F2RL1, PDGFB, KDR, AP1M2, IGFALS, IGFBP2, PRSS23, SHC1, PTK2, TIMP2, PLAU, SERPINI1, PDGFA, ANGPTL4, GOLGB1, IGF2, LCN2, SERPINE1, TGFBR3, ADAM9, COL2A1, EHD2, VTN, CHRD, EPHA2, CALCR, BMP8A, CASD1, PICALM, SERPINB2, ACTN4, BPGM, MMP17, GPC1, SPOCK3, CTSK, F2, APP, EGF, EPN1, ANGPTL3, GDF5, GPC4, SDC2, MMP19, FGF1, LEFTY1, SCUBE3, LIPE, S100A11, TNFSF11, PTPRF, CLEC3B, COL18A1, GPC5, CHAD, PPM1B, NCK1, ENG, CALR, PDGFRB, MAP1S, BMP7, CAVIN1, COL4A2, MMP23B, PDGFC, FGFR3, FLT4, INHBA, BMPR2, MMP13, PZP, DDX41, MMP14, ITGA3, FN1, TGM2, DSTN, RBM14, TTF1, INHA, SPARC, FLT1, AMPH, AXL, GTF3C4, TIMP4, COL4A6, BMPER, CD63, HSPG2, CAV1, GDF15, FSTL1, SERPINB6, TIMP1, CAVIN2, ITGB8, GIPC1, OTOF, MMP7, FGFR4, P4HB, OSM, SERPINE2, SMAD7, TDRD1, FGFR1, NCKIPSD, SCARB2, AP2M1, PLAUR, TFPI, OSBPL10, NOLC1, LTBP1, MMP2, HMGA1, ITGB1, MMP1, ILF2, BMPR1B, PLPP3, ILF3, MMP26, MMP8, COCH, MMP10, ADAM17, MMP20, KLK3, YBX1, MYBBP1A, TRIB1, FGFR2, IL1B, LUM, ITGA5, FZD1, BMP4, GAPDH, MMP25, NUMB, TPM4, ACVR2B, THBS1, DIP2A, LAMP3, INHBB, DHX9, F2R, SLC2A4, IGFBP7, HAPLN1, DAG1, AP3D1, ITGA2B, ITGA9, ANGPT1, KRT8, CD9, HRG, SPINT1, CD44, TSPAN4, MMP24, PXN, CD36, FGF7, CCL7, TNFAIP6, ACVR2A, PLAT, TNC, PRKCA, CD82, CD151, TGFB1, PABPN1, BCAN, FHL2, PLG, CSK, ITGB6, ITGA8, FGF4, RPS4X, SDC1, TGFB1I1, ITGA6, EFEMP1, TIMP3, ACVR1B, ZNF148, MMP27, TPM1, MAG, ITGB5, ITGA7, CXCL12, COL16A1, INSR, MMP9
Column: 13059_2017_1282_MOESM6_ESM.xlsx-Bicluster_B-Gene_ENSEMBL
Caption: of drugs and genes that are associated with each other (Fig. 5a; Additional file **6**)  List of genes and drugs in each bicluster corresponding to Fig. 4. Also includes pathway enrichment analysis results of each of these biclusters. (XLSX 92 kb)

Genes (235): ABI2, RAB13, SVIL, ACTL6B, PTPN7, SLAMF8, MYBL1, RAP2A, WASL, DMTF1, SNAPC4, SH3PXD2A, ACTA1, HCK, MICAL1, TNK2, ARPC3, ACO2, DUSP3, RND2, DUSP12, ARF4, EPS15, RACK1, ACO1, MATK, GAB1, RHOC, DOCK1, SH3YL1, FGR, PAK2, SRF, RHOQ, PTPN13, ACTR10, CBLL1, PTPRD, SYK, RASL12, ACTL6A, ARL4A, TXNL1, GMFG, IKZF2, ARPC2, ARF5, CD37, MAP2K5, NCK2, ACTR1B, FMNL1, CASP3, PRR14, DOCK6, DNM1, PTPRM, MYLK, CD2AP, VAV1, PLEKHA1, ELMO1, SSH1, CD53, LAMP1, ACTG2, ACTR2, RAP1B, GAS7, MTSS1, MAPK12, RAC3, DUSP10, DOCK2, ACTA2, ARHGAP15, DNAJA4, RHOH, FGD1, FYN, TANC2, IKZF1, PTPRR, MAPK11, TNS1, DUSP7, BCR, PTPN22, CFL1, ARF3, SH2D4A, ACTR3B, FES, MYBL2, AHCYL1, ACTR3, RND3, RAP2C, SHB, IL4, SOCS3, PTPRS, VAV3, RHOA, RAC1, PTPN1, SSH3, RRAD, SH3BP4, RRAS, FER, DUSP1, PTPN18, RHOB, SHC2, SH3BP2, DUSP2, WEE1, ARL5A, CIZ1, PIAS1, HCLS1, SLA, ELMO2, ARHGAP29, ARL14, PTPRH, MYB, CD5, DUSP22, RHOG, ABI1, THY1, RAP1A, BLK, ARL4C, DNMBP, TEC, SOX30, MAPK13, SEC24A, ACTR1A, LCK, IKZF4, GAPDHS, KREMEN2, EPOR, RAB40C, PTPRZ1, PAK1, KLF1, MAPK3, TTC1, LAT, MX1, PKMYT1, ACTG1, DNM2, FYB1, DAPP1, NCKAP1L, NCF1, JAK1, GATA1, CASP6, SLK, TFRC, CTTN, DOCK10, MAPK7, MAPK4, LCP2, FLI1, TNS3, WASF3, ACTL8, RAB40A, DNM1L, RHOD, RHOF, ACTL7A, MAPK1, NCKAP1, MAP4K1, FKBP9, RHEB, PTPRJ, SP100, ARL4D, DUSP26, RHOBTB2, CAP2, ACTL7B, PKD1, PRPF40A, PAK3, MX2, GAB2, PTPRT, RND1, PTPRE, WASF1, MAPK14, RHOBTB1, SOCS1, DUSP6, FKBP4, RAB8B, ARPC4, DUSP5, ARHGEF7, DOCK9, GGT1, EWSR1, ARHGAP17, DUSP9, PTPRA, CTNND1, CRKL, PTPN2, PAK4, STYXL1, ABL2, CDC42, PIAS2, DUSP21, DDAH1, ACTR8, ELMO3, CRK, PTPRO, RHOBTB3, DOCK4, DUSP4, LYN
Column: 13059_2017_1282_MOESM6_ESM.xlsx-Bicluster_C-Gene_ENSEMBL

Genes (64): RELA, TOX, CHAF1A, CREBBP, CAMK2A, NFKB2, XRCC6, ATRX, HDGF, UBTF, HMGB2, CSNK2A1, BAZ1A, SPI1, H3-4, GNL2, DALRD3, RARS1, CAMK2G, ESR1, PTBP1, RRS1, PCBP2, CNBP, CHD3, IFT122, RNF11, PGR, APEX1, GTPBP4, SIRT7, JARID2, SMAD9, PIAS3, PRMT1, ATF1, SMAD1, SMAD3, BAG1, SMAD5, CAST, ARPC1B, RPLP0, SRCAP, SMARCA1, PA2G4, SUPT4H1, DDX47, SUMO3, RBM3, CSNK2A2, PSIP1, RPL6, IGF2BP2, DDX56, LSG1, EED, RBBP8, STAU1, SYNCRIP, HMGA2, SAP18, SP1, EZH1
Column: 13059_2017_1282_MOESM6_ESM.xlsx-Bicluster_D-Gene_ENSEMBL

Genes (120): AP4M1, TNIK, PRR13, TRIM24, GSN, IRS1, VDAC3, ATP6V1B1, SLPI, ZFTRAF1, AHNAK, IGBP1, FUBP1, H1-5, SLC3A2, PDIA6, CCNB2, RNF13, USP29, CD4, SUMO1, FSCN1, RXRA, SPHK1, ITGA4, SELE, CSTA, ANXA2, TXN, CST7, ID2, AR, GEMIN4, DMWD, GRAP, LGALS1, HSPA4, SRPX2, USP1, PHLDA1, CD2, AMBP, ADAM28, SPN, SERPINB9, GRB2, FCGR2A, CBLB, ATF6, PPFIA4, SLC25A5, SMURF1, USP4, CTSD, ARHGEF12, VAV2, MSN, NEDD9, ALCAM, PPFIA1, CD6, SOCS5, MUC16, TOP1, YY1, PROCR, VDAC1, SQSTM1, ATF3, IQGAP1, INS, SPRY2, PIK3CG, CST3, TCF3, ELSPBP1, CLNS1A, ELF1, A2M, TG, IGF1, MYOC, PTPN12, IRS2, PDCD6IP, ELN, FOS, LGALS3, IRS4, TRAP1, PLCG1, SERPINB3, PSMD4, SERPINB4, CD7, TPM2, CFLAR, CTSB, S100A10, SIAH2, BGLAP, PTK2B, DNAJB1, PPFIA2, LIM2, ARHGEF1, PEA15, MADCAM1, TXN2, GRAP2, NR3C1, RPL14, SOS2, TGFBRAP1, PPFIA3, ATP6V1A, SNX6, PARP1, SERPINB1, SERPINB13
Column: 13059_2017_1282_MOESM6_ESM.xlsx-Bicluster_E-Gene_ENSEMBL

Paper: PMC5554409
